Paper: PMC5617379
Source: Rummagene, which extracts columns of genes from supplementary tables. Genes are given as human symbols even where the study used another organism, and not in the table's order.

Column: aao2110.nxml--Transcriptionfactor
Caption: was reduced following RMST depletion (127, 128). A few other examples are listed in **Table 1**  Transcription factors and their interacting RNAs.N/A, not applicable; PVT1, plasmacytoma variant translocation 1; HSF1, heat shock factor 1; HSR1, heat shock RNA 1; DHFR, dihydrofolate reductase; ICR1, interfering Crick RNA 1; PWR1, promoting Watson RNA 1YY1NFATNF-YASOX2MYCTFIIIATFIIBHSF1Flo8 and Sfl1PURB
Genes (8): GTF2B, GTF3A, PURB, SOX2, MYC, NFYA, YY1, HSF1
